Paper: PMC10161432
Gene lists read by software from the paper's tables and supplementary files (Rummagene). Names were converted to human gene symbols, whatever the organism studied; row order is not kept.

Column: 12859_2023_5314_MOESM1_ESM.xlsx-Sheet1-ATP7A
Caption: The workflow of this project was presented in Fig. **1**  Additional file 1. Cuproptosis genes
Genes (15): MTF1 DLD DLAT PDHA1 GCSH DBT PDHB LIAS LIPT1 ATP7B DLST SLC31A1 GLS FDX1 CDKN2A
